Paper: PMC10339106
Gene lists read by software from the paper's tables and supplementary files (Rummagene). Names were converted to human gene symbols, whatever the organism studied; row order is not kept.

Column: fcell-11-1164811.pdf-1-Gene
Genes (10): AMELX, COL1A1, DLX3, DMP1, DSPP, GAPDH, KRT14, PITX2, RUNX2, SHH
